Paper: PMC4758378
Gene lists read by software from the paper's tables and supplementary files (Rummagene). Names were converted to human gene symbols, whatever the organism studied; row order is not kept.

Column: f1000research-4-8528.nxml--Gene
Caption: proteins are indirect interactors of HTT, while two ( CTNNB1, DNM1) interact directly ( **Table 3**)  Differentially regulated UPR genes that interact with HTT and were classified as potential HD therapeutic targets (HDTT).+ indicates the presence of ER stress-associated sequence motifs (UPRE, ERSE-I, ERSE-II) in the promoter regions (+1000 to -500 bp). Interaction type indicates whether the protein was shown to have a direct or indirect physical interaction. The Spearman correlation coefficient and the corresponding estimated fdr describe the correlation of gene expression with the length of polyglutamine tract in HD miceRAB5AHMGB1CTNNB1DNM1TCP1TUBBTSG101DNAJB1CCT2EEF2DYNC1H1HSPA5SLC12A5
Genes (13): CCT2 CTNNB1 DNAJB1 DNM1 DYNC1H1 EEF2 HMGB1 HSPA5 RAB5A SLC12A5 TCP1 TSG101 TUBB
